Paper: PMC7683509
Source: Rummagene, which extracts columns of genes from supplementary tables. Genes are given as human symbols even where the study used another organism, and not in the table's order.

Column: Table_5.XLSX-Sheet1-GeneName
Caption: diabetes (T2D) samples from 1,916 tested individuals. Using PTMsnp, a total of 257 genes (**Supplementary Table S5**)  Click here for additional data file
Genes (257): SACM1L, PLA2G2D, MAML1, PUM3, MYO5B, RGS12, C6orf47, GPR39, HEXB, TJP2, SVIL, OTC, STRN3, NRAP, ADAR, OR8D4, PKHD1L1, ARFGAP3, BCL10, ZC3HC1, ODR4, TNFAIP6, KIF2B, INSYN2A, SETX, KDM3B, LRIG1, C5orf58, ATP9B, SQOR, MERTK, UBE3D, SSX5, APOBEC3G, OR52I2, GNL3, SLC16A1, DPPA3, MAP3K21, ZIM3, FHAD1, MICAL2, MISO1, MMAB, GIMD1, EVC, OR1A1, ACBD5, RNASEH2A, MTR, DENND2B, MLIP, SMG7, MAP4, EXOC3L4, TSR1, CLTCL1, NELL2, CKAP2L, SETD9, CBLC, AKAP7, ATP7A, FBXO5, SPTLC3, CDHR3, WNK1, ERCC5, ALK, ABHD10, PKD2L1, CAND2, ZNF682, RB1CC1, GSTO1, CARMIL1, BDP1, GAA, SPHKAP, CTSC, CASP1, ZC3HAV1, LMO7, ZMIZ2, SEC23B, ZNF441, FAM193A, VRK3, SLCO6A1, SLC7A6OS, TUBD1, TTC12, OGDHL, RTN4, AP3D1, ABCC12, LRIT3, CNTLN, FLACC1, TDP2, KRT7, TPD52L3, NAV2, SPEN, AP3B1, HCAR2, TACC2, MAP2, TIPIN, SDHAF4, ADGRE1, KATNIP, F5, CEP85L, RASSF6, RGS7BP, TPR, CEP131, BDNF, MYO1A, ADAMTS17, RAD9A, MFHAS1, AGXT2, TMCC1, MUC16, BLZF1, KRTAP9-1, MYO1D, CISD3, ZNF679, TRIM16, METTL2B, JCAD, ZBTB46, AK9, TMEM39A, MMP7, PARD3B, SIPA1L3, KRT75, RDM1, PARP15, HSPA1L, ZNF830, TOR1A, MACC1, ABCA1, ABCC2, FUCA2, OR52M1, PALM2AKAP2, PLD2, PARP1, SEMG2, QPCT, KANK2, ENO3, KMT2B, PLEKHH1, CILP, SPDL1, CCDC171, AP1G2, PUS3, EFHC2, SLC16A6, PLD1, ACADL, SAXO2, SLC16A7, RTP4, HJURP, CTRB2, SDR42E1, CTDP1, RRP7A, BANK1, FABP1, PDZD2, USF3, ATAD5, TTC4, SLCO2B1, PLA2G3, CTNNAL1, OR5D14, HCLS1, CHAT, PNPT1, FAM120B, ALDH7A1, CATSPERG, KDM4D, STK4, LY9, SELPLG, FNIP2, NCAPD2, CLEC12A, ADAMTS9, HEPHL1, FSAF1, C1orf116, PREP, CDCP1, ERCC6, TICRR, PRPS1L1, CDCA2, SERGEF, FLRT3, CCDC70, GOT2, TAS2R10, LXN, PPA2, PRR3, ANK2, WDR25, USP36, ELAC2, ZNF304, PRR14L, NOB1, N4BP2, TF, PFKM, RBSN, TCF20, MADD, IMPACT, PGM3, PMS2, TP53BP1, TNRC18, STK17A, ZHX2, APOBEC2, AQP6, MMP10, IRAK2, ADA2, ATF1, TGM4, WDR62, SLAMF1, KRT78, SIGLEC12, VNN1, DNAJB9, GIMAP2, NOS2, NUF2, PPP1R17, SSX2IP, TRUB1

Column: Table_4.XLSX-Sheet1-GeneName
Caption: are significantly enriched (n = 2,064, P = 1.455 × 10-8, Fisher’s exact test, **Supplementary Table S4**)  Click here for additional data file
Genes (2063): IGFBP3, KSR2, TP53BP1, SOD2, RBM4, E2F3, MYO1A, STAT5A, DCAF1, AHCYL1, SGK1, TGFBR1, RFX6, ANK1, NTN4, PIAS1, FCER1A, SDC4, DICER1, RGL4, SNX25, RFC3, ZNF750, NCOR1, KALRN, CST6, HIVEP3, KDM6A, NCAPH2, SIN3B, NUAK1, TRPM2, PDGFA, RAB8A, BAZ1A, ZNF608, JUP, SMG5, DHX58, VAV2, BRF2, ZHX2, DOK1, ESR1, MAP3K9, GSN, HERC2, ADAM22, ZNF770, BNIP3L, PIK3CB, TNFAIP3, MUTYH, PCGF2, MAPK9, ARB2A, AHNAK, FLT3, PHF3, NR1I2, FES, CFAP45, AMOTL1, EDC4, RIMBP2, SMG8, IPO5, ACAN, GUCY2C, STK11IP, GORASP1, MGAT3, TBL1XR1, CDHR1, STIL, TOM1L2, RASSF3, CPEB3, TCF7L2, SAMD9L, MAP3K5, SMAD4, ZNF687, AADACL4, FHL1, NTRK1, AGTR2, DLL1, PAK5, FLNA, PPFIBP1, NCOA4, POLD1, RPGR, DSP, ERBB2, ATP2C2, STAT1, PRKAR1A, NDN, SERPINA12, YAP1, CFAP70, S1PR2, CTBP2, PLXNB2, SETBP1, PCDH18, DAB2, DUSP7, PHIP, ALMS1, AREG, ATM, MAST3, CDH4, SMARCA2, HCAR2, CELSR3, CYB561D2, HIP1, MSMB, IFI16, HEPACAM2, INTS7, PPP2R1A, OSMR, HAS1, GABRA6, MAP2K3, MCF2, CHFR, ZEB2, PRR5, AMER1, CPS1, RP1L1, INTS12, ZNF217, BRF1, FBLN1, PIK3CA, SIRT2, HDAC3, TOPORS, ALDH1A1, DCTN1, RSPH14, OXA1L, FASN, ROCK1, IL4R, TFG, TUBA3C, EMG1, ADAMTS17, TLE4, GTPBP4, IRF2, PALB2, PDGFRA, NRXN3, YES1, PTPN22, LTBP4, CEP43, INTS2, PML, CDC5L, WDFY3, CUL4A, PAX2, SLC15A2, KRT19, GOPC, RICTOR, MSH5, SF3B1, TRIM37, EHD3, C3orf70, TENT5C, OR4A16, ERBIN, SLC12A6, SEC14L2, PSIP1, ERF, HOXA11, NCAPD3, IWS1, TRIM62, EPG5, ITIH1, SPTA1, RASSF6, DYNC1I1, HOXA13, TNFRSF17, IKBKB, PRDM12, PPM1D, NALCN, MEN1, SAG, SYNE3, MTOR, GJA1, TANK, RNASEL, ROBO1, RASSF10, FGR, RBM6, BTK, CUX1, SERPINA1, TRIM27, RADIL, NXF1, CD163L1, CTNNB1, MSN, DDX5, ZFP91, KIF2B, NSD2, LRRTM4, BRD7, ARID1A, PARD6B, PFKP, RITA1, ZNF638, GPRC5A, HACE1, EP400, FAAH2, PFAS, IKZF2, RASGRP2, DSC1, CLASP2, GNB1, CHD4, TTC4, VIL1, MPO, RASSF8, CCDC88A, PCLO, LAMA2, RPL5, ZDHHC4, ANO4, OR1M1, EPS8, EIF2AK1, EI24, RBBP8, AURKA, COL12A1, ETV6, DNAH14, CRKL, PTPN13, BCOR, PEAR1, ABCA13, GLIPR2, MN1, IRF7, PTPN12, ITPR3, CBFA2T3, TRAF3, IRF6, GSTP1, MYH2, TG, USP31, TNFRSF10A, AMPH, CADM3, PTPRK, RBM3, PDGFRL, DYRK1A, XRN1, PAN3, NOL7, FSTL5, GABRG1, HTRA2, BMPR2, KBTBD4, ARHGEF1, PLB1, NAV3, NRAS, LMX1B, CYLD, GATA2, EXT1, KIF27, KEAP1, DENND2D, AGBL2, MED23, VHL, HAX1, GALR1, STC1, XPC, UBE3C, DHX30, RBM12, ZNF844, NCAM2, CHD9, TBX5, DDX51, PABPC1L, USP7, CCNI, PNPLA7, EPC1, FANK1, DDX60L, TLE1, HRNR, RUNX1, TSC1, RPS6KA2, TRAF5, FUS, CIMAP1D, FOXQ1, FOXB2, HSPA1L, RBBP6, MAP7, WNT2, SH2B3, TFAP4, LRRK2, SCN5A, FBXL13, WNT3, TRIOBP, MSI2, SYNE1, XPO4, COL14A1, DCSTAMP, PHLPP2, SASH1, IGFBP4, SALL4, NUDT11, RBMX, ARMH3, SLC1A3, DSG4, SOX21, OMA1, SEMA3F, GLYR1, LDB1, RASSF5, CIBAR2, JAK3, TMPRSS2, GNA11, PIGT, SPRY4, ARPC1B, KCNAB1, SIRPA, PTPRU, TRPV6, SMCHD1, ARHGAP26, WAPL, PI4KA, FBLN2, ANPEP, KANSL1, TSHR, SPTBN4, FGFBP1, AQP1, SRSF1, NOTCH4, ZNF804B, FBXW7, ASL, PLEKHA8, NEFH, CDK4, OR2L13, NFATC2, KLF5, IKZF3, MSI1, METTL14, SDK2, CHD2, FZD2, SELP, HTRA3, NFKBIE, NFAT5, ZNF292, CABIN1, PTK2B, USP8, HIVEP1, PTK2, KAT6B, ARID3B, MEFV, PIK3C2G, RXFP3, RGS12, RBM38, ATXN1, DOCK4, CDKN1A, NOTCH1, AKT1, EIF1AX, FIP1L1, DCHS1, TAGLN, ZNF497, MICAL2, KAT5, TERT, YEATS4, CHEK1, ZNF268, KDM5A, MYH9, DPPA2, DSG3, NR0B2, FANCE, EEF1E1, MAX, PICALM, NBPF12, RIPK1, TYMS, SLC26A3, NLRP5, RASAL1, PRG4, KIF1B, SHQ1, LBP, FABP3, BRCA2, EEF1A1, DIAPH2, POLRMT, UHRF1, DST, TUBGCP6, PDCD4, SNX7, ABL1, RB1CC1, VARS2, PIK3C2B, MBD1, MMP13, TLR9, ACTL6B, STK10, NKX2-1, SIRAL1, ZIC3, AOX1, DRD5, ODAM, GRIA3, CACNA1E, FAM111B, BANP, RASSF2, TRIP11, INSR, PATZ1, AFAP1L2, HOXA7, RBM27, TTLL9, RPTOR, GRHPR, UBR5, CREM, TBP, HELZ2, TCHH, RASA1, GATA1, CDC27, AFF1, JDP2, CHD3, DRD3, SYT1, LRIG2, LRP1, SMC2, ZIC4, CEACAM6, ATG2A, TLR2, HOXB13, CUL1, DEK, RBL1, TP63, EYA4, BRPF1, TLL1, SEPTIN6, AKR1B10, CMTR2, GNAS, STK31, CYP2C9, ETS1, SPTB, ITGAE, NIN, ELK4, SLC3A2, VAV1, SRCAP, CIITA, ABCF2, DSG1, FGFR2, BRD8, NPM1, CD58, FOXG1, MYCBP2, RNF8, SIRPB1, CDH19, CNTRL, SKI, USP33, MCC, FRMD7, SFXN4, TNK1, PLCE1, RIMS2, DPP4, EXTL3, PRKAA2, DMD, ADCY8, POLG, SCN10A, SMARCB1, TNFAIP6, KRT13, ZIC2, ADAMTS18, SATB2, KIT, RPL23, CCNB1IP1, RELN, ZMYM2, RREB1, SCAF4, NAPEPLD, POU5F1, CSMD1, BTG1, ZNF366, SND1, ELL, IDH1, LRRC4, BIN1, CDK13, EPCAM, ZSWIM3, RAPGEF1, JAG1, HIRA, TGFB1, GTF2I, PTCH1, OR2A2, AKAP9, AGTR1, SMO, LAMC1, PRMT5, RAD23B, ECT2, SUFU, TFDP1, TSPAN13, PCSK5, ATP4A, LAMA3, BHLHE41, CRTC3, HSPA5, TSC2, SPTBN1, USP29, SPTAN1, PNN, CCDC178, HOPX, HDAC7, NR3C1, EPHA5, RBM15, CDYL, MME, IRF8, ITPKB, SPINT2, FGF2, PKP4, SNRK, PTPN11, RIMS1, ERBB4, HTRA1, MAP2K2, KDM3A, RUNX2, STAT6, PRDM2, GRIN2A, TRIM24, KIF1A, CLP1, CDH17, FAS, RNASET2, EPHB4, RANBP2, MAGEA6, MSH3, CTNND2, ARRDC5, WDR48, BCLAF1, BMI1, ERCC5, UCHL5, TLR5, WDTC1, HES1, RYR1, LSM14A, RCHY1, PPP2R5A, OR51I2, NUMA1, KDM2A, KPNB1, MLH1, DCLRE1A, RBM39, TBC1D1, GATA4, SMARCA1, USP25, VEZT, ZNRF3, CHST10, NR4A3, PHB1, AHCTF1, HERC1, RSF1, CNDP2, TPM3, SMARCD1, RTN4, IRS1, HOOK3, CCND2, ERCC4, OR4C13, HMGN5, TYSND1, USP28, IL6ST, GNAT1, OTOP1, SIRPB2, SEMA5A, YWHAZ, UCHL1, RAP1GDS1, PYCARD, HLTF, EXPH5, ANXA7, ZMYND10, NT5C2, LAMTOR5, DOT1L, DDX55, THSD7B, ANKRD12, HTR1E, DFFA, PLXND1, ARID3A, CDC42BPG, SRRT, FGA, U2AF2, NPAP1, PLCB3, FANCF, PDSS2, LUZP2, MALT1, MECOM, PHF6, KLHL6, PCDHB8, ZBTB4, VCAN, RGS7, RAD21, SFRP5, CLASP1, ZNF133, PTPN1, CALD1, MLLT1, PTPN14, IRAG1, NUP133, DOCK2, EPYC, DIP2C, SHANK1, NTRK2, MEF2C, NEDD4, ZNF658, TP73, RASSF1, CIC, MMP12, PIK3R2, ATR, ZBTB48, RTTN, CTNND1, USP16, GATA3, NCOR2, HDAC1, FLT1, BLM, GLI2, CUL4B, ONECUT1, MYO1B, CENPF, ARMC10, TPR, DAPK3, ABL2, PPP2R1B, PER2, CNTLN, DUSP26, CHST1, PPP1R9A, ITCH, BAIAP2L1, CDKN2AIP, NOP58, TFEB, GRB2, PHACTR4, BLK, RFWD3, EGLN1, SDHA, LRP1B, MAML3, AKT3, AFM, CCDC120, NRG1, TNRC6A, NSD3, IGLL5, DGKA, TBX3, IRF4, ARHGEF5, LMNA, NUP98, DAO, HTATIP2, UBIAD1, IL18RAP, ANK2, PADI2, UVRAG, MYC, EP300, LIN9, PKHD1, ZZEF1, MLLT6, THRAP3, SETDB1, SS18L1, UTP20, IQGAP2, AIMP2, ATP2B3, PAK3, KDM5C, PARD3, DNM2, STARD13, BABAM2, HOXA10, GKN2, ADAMTS9, HSP90AA1, HGF, PHOX2B, PLD1, POF1B, KIF16B, GPAM, KIF14, FBXO28, BTG3, NONO, ZIC1, SIRT1, DCLRE1C, XPA, OR52E8, SHPRH, GPC3, TCEA1, AJUBA, S1PR1, SEPTIN9, CARNS1, GADD45GIP1, PIK3C3, PIK3AP1, KDR, COL6A6, BCR, DIDO1, CACNA1D, MITF, KMT2C, PRDM10, SLC17A5, TBC1D32, RECK, TBC1D12, GSK3A, PRSS1, PDIA4, DNAJB4, PCDH15, OR52N1, BATF2, GBE1, PLXNA3, RHPN2, LRP2, ANKRD17, CDKN2C, GABRA1, PLCD1, ABI1, ARHGAP32, CLSTN2, DNAAF5, RUNX3, SMARCA4, SOX9, ABCA7, EIF4A1, ST13, LIMA1, NCAPD2, FHL2, TAB3, TLX1, SLC29A2, PBK, TBK1, ARMC5, NR4A1, DLC1, TRIM28, PIWIL2, DIAPH1, CFAP54, MAPK10, TNFRSF14, PIK3R4, N4BP1, PAFAH1B1, SH3GL1, IKZF1, FAT4, VDR, SIN3A, EZH1, GSK3B, CRYAB, DUSP2, MYOCD, SRSF2, SLC7A13, HIPK2, FRMPD4, WDR12, PACSIN1, MEP1A, XPO5, UHRF2, CCNDBP1, AMY2B, RABEP1, PDGFRB, TLR4, NTHL1, LILRB1, AKAP13, TRPS1, MOB1B, CADM4, OR2T33, IMPG2, SELENBP1, PRDM1, PROX1, SOX2, GRM8, MACROD1, MAGEA1, ARHGEF12, SRGAP3, ABCG2, SAFB, WWOX, CSNK1A1, LYN, STX2, RTN4IP1, RARB, CFAP74, ADAMTS8, FLCN, SLX4, PPP3CA, MEIS1, MYO9A, H2AC7, CD79B, SCN11A, AHR, TSC22D1, HEY1, BMP4, NUP210L, IRS2, DOCK8, MEF2B, NCOA3, IL21R, BAZ2B, RBMS3, CD28, IRS4, SYT4, PASK, TMEFF2, ZNF429, HES6, LTK, TRIP6, DAPK1, GPR32, RIOK2, GMPS, XIAP, SF1, LIN28A, INTS8, RANBP6, ZNF185, IFT88, C2CD3, NINL, CHD1L, OFD1, MB21D2, RHEB, TCERG1, ANP32D, ZMIZ1, NCSTN, MYO18B, WAC, TACSTD2, TPM4, RAD51B, TRERF1, BCL9L, CCDC28A, AIM2, MYH7, DNAH5, CYP2E1, POLQ, AFF2, KNSTRN, BRIP1, CD274, TFRC, CDK2, KIF21A, TTF1, AKAP12, CCND1, MAP3K7, DYSF, CREB3L1, WNT11, ZNF804A, TFPT, VPS13B, PWWP2A, BECN1, KCTD8, COL7A1, HVCN1, INTS1, MSH6, PASD1, SERTAD3, TENM2, CASP8, BRINP1, ERCC3, LRFN5, CACNA1A, TSPYL2, NOTCH2, RIT1, DNAH11, AIMP1, TRIM15, EPHA7, NPNT, DNER, PELP1, TRPM1, SMARCC1, CD74, DUSP5, MTAP, SREBF1, LYL1, NRG2, RFC1, SPAG9, GIGYF2, UBE2QL1, DAZAP1, SACK1D, RSPO3, HECTD1, CDH1, SP100, CDH2, ZBTB18, IKBKE, MYH11, NEK2, CTCF, PTPN23, FAT1, USP13, GBP1, MGA, ELF1, MST1R, ELAVL1, DDR2, PABPC1, DLK1, SLC6A2, NKX2-8, PCM1, PAX3, EDA2R, JAK2, AFDN, DUSP9, TBR1, PMS2, CHIC2, APC, INTS6, TACC1, CHD7, ITGA7, ABCA10, AKR1B1, MLXIPL, COL22A1, TET1, TRAK1, FGFR4, ZNF536, KAT6A, SCUBE3, ETV4, PROM1, TEX14, MDC1, JAZF1, PRCC, KAT7, MADD, SYK, CARD6, OCRL, RPL10, DCN, USP4, RPA1, MCMBP, ELK1, MSH2, FOXO4, THBD, CDH11, DSC3, TMEFF1, GLI3, AZGP1, LCK, OR10G7, CCDC81, NRXN1, CDC73, PRAME, TRRAP, EPHB1, USP9X, COX6C, NLN, SPART, AKAP8, FMNL3, DNMT3A, RAD17, RELA, DUSP6, GRIA2, ELN, HRAS, ADAMTS6, MCHR1, MNAT1, AGO4, TAF1L, ZC3H10, DUXA, ERG, KDM1B, DUSP22, ROR2, KMT2D, ELAVL2, CREB3L3, HOXC13, PREX2, GABRB2, KRTAP5-5, CSNK2B, NID1, SBSN, HDAC9, SNED1, CCNL1, IGSF10, TOP1, HMCN1, CUBN, SIGLEC8, RECQL4, NEURL4, MLH3, N4BP2, CBX5, MLLT10, OR2T35, PRKCI, HSPA4, IPO7, SIRT3, HSPG2, SLC15A1, ATF3, TSG101, CSMD3, TCP1, COL6A3, ZNF521, CEP89, PBRM1, ATP5F1B, GNMT, EPHB3, SIRT4, RERE, CNOT3, SLC1A6, RAG1, ZNF668, EIF4A2, SON, DKK3, GANAB, ALDH1A2, ITGB1, RGPD3, STAT4, SYNM, NRIP1, TMEM147, LETM1, AKAP6, CNTN1, PNLIPRP3, CHD6, COL5A1, SHTN1, SPOP, JUN, ETV5, RPS2, CDH12, CUL5, ZNF382, C3, TRPA1, ACE, PROSER1, PDZRN3, MAGEC1, NOTCH3, NR2C2, STAG2, PHC2, ZNF831, TMEM132D, MOV10, ATP10D, GGNBP2, RPN1, DCTD, SPTBN5, CPAP, EEF1D, SPHKAP, RUFY1, NDC80, ESRP1, APOB, HPD, NFKB2, SYNE2, PTCHD4, SIX1, CTIF, PCDH8, ITGB3, F5, IGF2BP1, CRNN, LPAR4, MARK2, FANCC, JAK1, SNAI1, PIK3CD, MRE11, UNC5B, EVPL, ELF3, PRDM16, MYBL1, EPS15, DIABLO, ANK3, CD44, CASP9, ZFAND4, ZNF620, AHNAK2, THAP12, RAF1, SCRIB, GOLGA5, BMP5, WHR1, GNA13, OTUD7A, NRF1, DNAJC11, EMP2, ZEB1, BAP1, CFTR, CLK3, TCF7, BRMS1, ZNF462, NSD1, CCT6B, SLC4A10, RHOC, ALS2CL, MTUS2, KLF8, PRKCB, FAM131B, LRRK1, ARHGAP5, TMCO4, VWF, TNC, RALGDS, HECA, PXDN, AKT2, NEDD9, SOX7, BIK, MAP3K4, HNRNPK, INPPL1, BCORL1, ASPM, CDKN2A, BUB1B, SMG6, DIS3, NUMB, PDGFC, SATB1, ADGRF1, PLEC, NRCAM, CDK12, PRKCG, BTG4, PLXNC1, PARP1, VMA12, MYBL2, SNRPA, PLK2, AR, NAT10, SEMA3E, WWP1, EXOC8, HOXD11, DOK2, MYO1G, DHX9, SOAT1, RPS6KA3, UBE2D1, BAZ2A, SMC3, ADAMTSL3, CD36, CIMIP2A, CDH23, LOX, KDM4C, USP5, ANKLE2, TNS4, SSB, CDH18, UACA, CSF3R, ATG7, MAP4K1, CNTNAP1, FAT3, SYN2, TTN, MERTK, ZFP36L1, TLR7, NDRG1, EGFR, ING2, IL1B, CTNNA2, ITGA3, OLFM4, MCF2L, PRPF40B, DNAH2, TNFRSF1B, ZBTB20, BCL6, TRIM33, PDXDC1, ADGRV1, SKP2, CC2D1A, TBX18, RNF111, CABLES1, TSSC4, CYFIP1, EPHA4, FZD1, ETV1, ANKRD26, KIF21B, CLTC, PTEN, BRD3, GXYLT1, SLC7A6OS, ARHGAP35, ABCB1, HIF1A, RBM5, IGF1R, GLS2, CASP2, DGCR8, DNAH1, SLC6A11, SMC1A, BRD4, TFCP2, STIM1, CASZ1, DGKI, KDM2B, IGF2BP2, SALL2, PMS1, GUSB, ARID5B, CRTC1, PGR, DDB2, DDX41, LRRC7, RAP1A, LARP4B, EEF1A2, PPM1L, DBR1, KNDC1, ZNF703, ZNF823, IST1, FOSL1, BCL9, LMCD1, CACNA1C, NFE2L2, NBEA, USP10, SPECC1, SMG1, TRIP12, NBN, WNK2, PIK3R1, CAMTA1, LPP, INTS4, RYR2, CDHR2, KLF4, PPIAL4G, AKAP11, UNC80, IL13RA1, LTBP2, XIRP2, PTK7, MXI1, DNAH9, GFI1B, ZNF384, GDF5, HNF4A, ZNF28, MFNG, SPEN, CIZ1, UBA6, SOX17, PTPN6, CCNC, CREB3L4, NTRK3, TCF3, WDR64, TGIF1, HBP1, NCOA5, PER1, MED13, DROSHA, SMU1, RASGRF2, URB2, BNC2, PA2G4, ZCCHC8, TBC1D15, RAG2, REV3L, CDH10, MTUS1, MAP3K1, MYB, TBL2, GPHN, AMH, MIER3, CNTN5, DNAJA3, KIF5B, PCDH11X, THBS1, TNFRSF10B, ATP6V1B2, NEUROG2, AHI1, MRTFA, CROT, CNTNAP5, EPB41, LEMD2, KMT2B, RIGI, DNAJB1, LCN2, ERVW-1, ATP8B2, ALB, ETV3, PCSK6, OR10A7, ADARB1, BCL2L10, CDC42, ITLN1, VPS53, NF1, EXT2, LIN28B, GUCY1A2, UBA2, CNOT1, STRADA, ARIH1, MKRN3, KHSRP, SNX31, STRN, MYCL, NMBR, BCL2L12, INPP4A, KDM1A, RBM14, SCN9A, CSMD2, ASXL1, ERC1, CEBPA, OR4C15, TCF12, DIRAS1, WNT5B, TOX, ASS1, ZYX, MUC16, OR6K3, SPARC, NLRP3, RASGEF1A, PRDM15, SQSTM1, PPP6C, ADGRL1, POU2AF1, SLC6A15, MCPH1, FAM171B, FBXO32, PLCB4, FEZF1, IRF1, MYOD1, GPM6A, ID1, PRDM13, RAPGEF5, MYH4, SALL3, INPP4B, P2RY8, SMC1B, EPAS1, ESPL1, ARID1B, FOXP1, MMS22L, SDK1, ZNF208, RASGEF1C, FOXR1, MAP4K3, SMURF2, ST3GAL6, RRAS, EWSR1, SPATA18, FZR1, GPC6, KTN1, TRIM35, ACTB, COL25A1, EXOC2, COL4A2, SOS1, PTGFR, HK3, HHAT, LRRIQ1, FSTL3, ULK2, OSGIN1, PXMP4, LRRC37A3, TET2, TBC1D7, YTHDF2, NACA, PBX2, STYK1, ZRSR2, MBD4, NCOA2, AGAP2, FANCG, ZMYM3, CCNB2, PDE4DIP, MAS1, POU6F2, SHROOM3, CARD11, TFE3, SAMHD1, CDC42BPB, YWHAQ, NIPBL, HSP90B1, LIMCH1, ADAMTS3, LETMD1, KLF10, TMEM40, ABI2, NFKBIA, PCBP1, PCDHB1, SMG7, POU2F3, SEMG1, WASF3, KLHL8, TDG, GNA15, EEF2, SNX29, FXR1, HOXD13, DNMT3B, MYBBP1A, PDS5B, MXRA5, SOX4, ARHGEF2, SH3GLB1, TMTC3, ING3, ZRANB3, PIWIL1, KMT2E, NR1H4, PRKCA, RAB18, MAT2A, GNAQ, DPH1, DMBT1, FXN, RET, TMEM201, MACC1, MEF2D, GALNT13, MACF1, FRK, BIRC6, FBXO11, APAF1, ACTG1, MDM2, FGFR3, PLXNB1, HSPB8, BAX, OBSCN, ZNF99, RING1, FANCM, KDM3B, PHLDA1, CBFB, TRAF7, MIA2, WRN, ANAPC1, ZWILCH, FDPS, CACNA2D3, SSH3, ZNF572, EDAR, ANGPT1, NF2, PHC3, RPL22, ADRA1A, CHEK2, CFLAR, OR8H2, MOS, OLR1, SI, JAKMIP2, CLIP2, TKTL1, TNFSF8, RAC1, MRPS31, HYDIN, CNTN4, ERCC2, GRIN2D, NFKB1, RBM10, ETNK1, IDH2, DNAH7, SFPQ, CHIC1, MYOM2, BPTF, FGFR1, COL2A1, NSMAF, MAGED1, ELK3, PRF1, MTSS1, PPP2R2C, PPP2CA, PPP1R13L, CCAR1, UBR1, CBLL1, MZB1, DPYD, EN2, IRF3, CPNE7, STAG1, IRF2BP2, CNBD1, ACTL7B, DLG1, MAP2K4, FUBP1, PIEZO2, DSE, KL, IL17A, PPP1CA, ABLIM2, ADGRL2, PDS5A, DUSP1, NCKIPSD, RNF213, CAP2, FADD, TBC1D3C, REL, MGMT, FOXE1, PDE6G, PIR, BMP7, NPRL2, SLITRK6, TAP1, HSF1, LIMK1, MLLT3, BRCA1, KRIT1, KCNB2, OR5L1, IL24, DNMT1, FOXK1, FCRL1, FLI1, MFSD2A, URI1, RAD51C, CDC50A, CLCN4, ZDBF2, PLK1, ALPL, CFAP47, NCOA1, ADGRL3, DNAH3, GLIPR1, OR5T1, KIF7, CEP170, FSCB, CDC6, PEG3, RANBP9, ASB15, ASXL2, CTNNA1, EBF1, GPAT4, NR3C2, PPP1R10, HNRNPU, DTNA, ATRX, KMT2A, PCDHGC3, CHD5, TRIO, ARNT, SDHAF2, TRIM31, HAVCR1, WAS, E2F5, KNL1, NET1, G3BP1, INO80, BRAF, ARHGEF10L, CSDE1, NADK, PLCG1, CBLB, OR2T4, EPPK1, NRSN2, ERGIC1, GATA5, CPNE1, ID2, PIK3C2A, POU2F2, GLI1, VAV3, PIN1, GRM3, MPL, RBMXL3, PKHD1L1, FGF3, PDZD2, CBX8, ELMO1, BMAL1, SERPINI2, PPP2R5C, BCL2L11, SEC62, ABCC9, MAGEA11, TRIM8, RSBN1L, SPHK1, NUP214, BCL11B, EZH2, SORCS1, RB1, RASAL2, AGFG1, CREBBP, ADD2, DMTF1, MKI67, TSHZ2, PTPN2, SAV1, ZBTB7B, CAMKK2, ABCC5, PDGFB, E2F2, ZFHX3, TTK, CRTAM, PARP4, PLCH2, STAT5B, BCL11A, SMARCE1, STAT3, LZTR1, CYP24A1, ACY1, SLC44A3, ADNP, SLIT2, GCSAML, CLCN7, BMP10, RBBP7, UBR3, UBE4B, KRT15, SETD2, NDRG2, SDHC, SGMS1, NRXN2, SMURF1, MFHAS1, CEP76, QKI, ENTPD6, CUL7, IRF5, MET, FOXD3, CYP2A7, TRO, STK26, HHEX, EIF2AK4, GATA6, SMC4, ITGA4, TES, NRBP1, TRIM48, P4HTM, CLIP1, COL5A3, LMO2, BABAM1, TEP1, MTMR8, POT1, PTPRJ, OR4C6, ZNF479, FREM2, NLRP1, ZBTB16, COL9A2, SKIL, PTTG1, MYO5A, PAK1, FOXO1, ZNF180, FOXM1, PARM1, TKTL2, EPHB6, CUL2, CNTNAP3, WDR75, DDX3X, PPP6R2, FYB2, LITAF, PKD1, TFAP2A, ATF7IP, MARK3, CHD8, CXCR4, HUWE1, USP44, PAX6, PAIP1, ZAN, ENTPD5

Column: Table_6.XLSX-Sheet1-Symbol
Caption: 23 well-known T2D-related genes were found to carry significant PTM-related mutations in our analysis (**Supplementary Table S6**)  Click here for additional data file
Genes (842): ZFAND3, DOCK4, PCSK1, ATP9B, ADCY5, TGFBR2, MCM2, KCNQ1, DAGLA, HMGCS1, PMEPA1, THRB, SPRYD4, LEPR, SRC, NPY, NCOA5, GRB14, TAT, BBS9, CYP4F2, SRRT, MMP9, FOSL1, VCAM1, PPID, STK11, IGFBP4, PDX1, TJP1, IGF2BP2, IAPP, EGR1, CKS1B, RETN, APAF1, HPS1, CASP4, IL1A, ID2, ABCC4, TFAM, MMP1, RBMS2, MAPK1, TNFRSF10B, LDHB, PRKAA2, ITPR2, MAT1A, ITLN1, CHD6, EXT1, EXO1, CGNL1, ACADL, BMP6, TP53, MARCHF1, RALYL, GIPR, CYP2E1, IL24, TNF, CDO1, ME1, GPSM1, DPCD, MIP, RORA, C3, UGT1A6, HELQ, GYS2, KPNA3, ENO1, SDHAF4, VEGFA, CENPE, CD6, PF4, GALNT2, ADAM10, BABAM2, ZNF821, HAO1, FGF21, PRKN, FOS, CEP350, MORC1, FN3KRP, CXCL12, PCDHA9, CDK4, GRID1, NOTCH2, F12, PON2, SLC16A10, TERT, NKX6-1, PDE4D, CLTCL1, NCF1, ZNF91, IKBKB, G6PC1, FADS3, ATP6V0A2, RHBDL2, CYP7A1, FASN, HMOX1, AGTR2, GPT, APOC3, ACACA, GPN1, MYO6, BCL2L1, WNK1, LDHA, NLRP11, SYNE1, GSTM3, CYP3A4, SELE, PRKAA1, CDH1, CHUK, ATXN7L3, AKT2, MCM8, LITAF, IL10, SLC14A2, CERS4, CALHM2, SFTPB, POR, PNLIPRP2, KLHL14, GRK5, CYP1B1, HP, SGK1, SLC2A2, NFE2L2, ZNF483, PBRM1, CCN5, AQP9, ABCC2, RPS6, GCKR, POLG, CDKN1A, PON1, OXR1, PEPD, RPS6KB1, TSGA10, SYT9, SERPINA1, JUN, KDM3B, INPP4B, SHBG, TXNIP, UIMC1, SRXN1, CXCL8, PKD1L3, PIGR, GHRL, CYBB, ITGAM, XDH, DGKD, TMEM229B, MAPK8IP1, GCG, VPS37C, LDHC, NQO1, LCORL, ALMS1, APOE, GCK, CYP4V2, IRS1, STK32B, TLR4, DNER, PPARGC1A, GLIS3, MRPS35, ECE1, ST3GAL1, SUGCT, TEKT5, CTNND2, NEUROD1, ABCB1, TCF7L2, HIF1A, GSS, CAV1, SNX17, CROT, RREB1, HNF1A, TGFB1, ATF6, HNF4A, MAPK9, IL12A, DPP4, UGT1A8, PMFBP1, NELL1, SERPINE1, DPYD, BCL7B, SLC2A1, PROX1, CMTM8, LCAT, UCP2, ACE, RNF185, JAZF1, MMP7, FAM107A, BRCA1, TRPM1, CADPS, USP1, ACOX1, CLEC3B, MYC, HFE, TNFRSF11B, TIMP2, ITGA9, SLC9A9, EFNB2, GLS, CRTC1, TNFSF13B, LIPE, ICAM1, NFKBIB, TIMP3, PCDH9, CD14, IGF1R, ENOX1, AGBL1, TBL2, RAB3IL1, INSR, SCARA5, NOS2, ATP5F1B, BEGAIN, CD36, TBC1D9, CSMD1, BCO2, ABCC5, MADD, PDK1, CLDN1, KIF15, ZPR1, UGGT1, TNKS2, DPYSL5, BEST1, FABP4, FCMR, GRIP1, CCDC154, SLC22A3, F3, CMIP, HOGA1, PKLR, FAS, GSTA4, KANSL1L, AMPD3, YME1L1, SLC39A11, HK1, PRAMEF12, SCD, DNTTIP1, SOD3, CYP1A1, KCNJ11, MAPK14, ADGRD1, HSPA9, ESRRG, TSHZ2, UBE2C, CPS1, SORCS2, RAB5C, PMP22, ATP2B2, NR0B2, MYO1E, LDLR, TTC4, ABO, NKAIN3, LMBRD2, FADS1, PYROXD2, OGDH, SLC12A9, TLK1, ATP10D, HMG20A, PMPCA, SEMA5A, TRIB3, CTIF, VPS26A, AKT3, CDC123, ATP2A2, IZUMO1, RADIL, MRPL33, MYL1, RRN3, RGL1, FGF2, VWA2, SQSTM1, PLAA, SNAP25, PHGDH, ACTA2, ILKAP, NR1H3, IL6, PLAU, ANKS1B, CYP17A1, APOB, CCDC85A, FADS2, NRG1, LY6D, CPEB3, ABCA13, ABAT, CREB1, PDXDC1, CDC25C, FASLG, GUSB, SYNE2, ACACB, NCSTN, ANKRD30A, HMGCR, UCP1, EEFSEC, GPAM, RAB3GAP1, ASIP, NPRL3, NALF1, LIN28B, CPEB1, CNIH3, MAGI2, CCNQ, ZNF600, HNF1B, SYNPR, MMP2, LAMA1, ZFR2, ABCC1, IGF1, BCL2, FABP6, FRMD4A, PLOD3, HCK, UGT1A3, MARVELD3, DOCK7, TNFRSF1A, HPR, CASP3, ADIPOR2, CRP, DHX38, TMEM258, ERBIN, NRIP1, MID1, XBP1, CASP9, CYCS, FN1, PDK4, CHEK2, ASH2L, GAS6, TNFSF11, KEAP1, STAR, AHR, PPARA, C2CD4B, PRKCB, TBC1D4, CCND2, NPPB, SGSM2, AGER, PTPN2, BUD13, KNG1, MAPK3, STK4, EDNRA, BMAL1, PCSK2, PDGFRB, GLS2, APP, TNFRSF1B, NAV1, PHLDA2, DNMT1, PCIF1, MPO, YKT6, MINDY2, RASGRP1, CCNE1, ARL15, FEN1, SLC2A3, GPX1, HSPA1L, FTH1, PRIM1, TOMM40, TNFSF18, CELF2, SLC17A5, SIM1, HMGA2, INSIG1, LRP1B, PDGFC, RPS11, ABCA1, CCNA2, NFKB1, HPS5, GPRC5A, ZNF335, UCP3, NCAM1, TRIP6, SLC6A12, LIMK2, HERC1, NTAN1, CYP2C9, GAB2, TRIM66, TFRC, PC, ID1, CDKAL1, EDN1, BRSK1, GFAP, PPP1R37, SRR, CTNNB1, SCD5, OPCML, KNOP1, IL12B, LTA4H, CCN2, PKD2L1, FTO, NOX4, PIP5K1B, MLEC, CASP6, ADIPOQ, ABCB11, TXNRD1, GNB3, CCL2, RXRA, ALG14, HSPD1, PPM1K, NECTIN2, VASP, THBS1, HSPB1, SPINT4, KSR2, CYP4F3, LPL, FBN3, DLG4, COL3A1, GSR, SHC4, FNDC4, PARP1, CAPN10, CDK6, CASP8, KIF11, SLC1A4, PDSS2, BICD1, PRKAR2B, AKT1, GCLM, SOD2, PTPRD, PSMD6, SLC24A5, ZNF512, LIPC, ANKLE2, SOCS3, PLG, TNFSF10, PHF21A, MAP3K15, IGFBP3, BCL6B, UNC119B, CD44, PAM, EGFR, LXN, MTNR1B, NOS3, REV3L, AP3B2, ROCK1, COBLL1, APOA5, LEP, CXCL1, TH, G6PC2, CCL5, ELOVL2, GSTM1, ACO2, NLRP3, TMEM150B, ANK1, COL4A1, ALAD, CPT1A, HHEX, PIK3R1, LPA, CCND1, OASL, NLGN1, PAX6, CORIN, UGT1A7, ST6GAL1, TIMELESS, ZP1, BCAS1, DGKB, ITPKB, CDK1, METAP1D, SP1, ELP5, ABHD3, CDK2, KLHDC8B, FZD9, MSH3, RELA, GABRB3, SMOC1, PLEKHA6, TTC39B, ARAP1, KCNJ1, BAZ1B, TFF1, CEBPA, UBE2E2, FBXL22, ZNF101, FBXO32, TSEN2, CERS6, HPX, GALNT18, RBFOX1, PLD1, ARHGEF6, PLTP, ADRB1, CYBA, CEBPB, CCNB1, PAPPA, COL9A1, XIAP, SLC16A13, ATF3, GTF2IRD1, CYP1A2, SMAD3, CELSR2, CETP, DMGDH, GJA1, WFS1, PSKH1, ZBTB20, PRKCA, DDIT3, PPIL6, DUSP1, C2CD4A, KDR, HMGA1, NFKBIA, GPD2, SCARB1, HRAS, AGPAT1, ARID1B, PAX4, MT1A, WDR72, NUSAP1, MYH7, RUNX2, SAA1, BHMT, GYS1, CXCL2, GNE, TREM2, ADAMTS9, KLKB1, SYT7, MRPL30, FSTL4, PTGS2, GCGR, PRKCE, PCK1, RFC5, TGM4, EDNRB, ATXN1L, IGSF5, CDKN1B, CRACDL, CLU, PIK3C2G, ST14, BACH2, BMAL2, G6PD, DLG2, SLC37A3, DCLK1, NR4A1, SREBF1, TAFA1, MYRF, ENPP1, ZBTB38, COL1A2, KCNK16, HGF, AQP3, ST6GALNAC3, SIRT1, RAF1, SFI1, IRS2, IL6R, ABCC8, TNFRSF11A, APOA1, MT2A, H2AX, CD5, SPARC, SLCO1B1, CBS, HECTD4, CRY2, GRM5, CYP19A1, SLC60A2, ALK, AGT, MAPK8, CNTNAP4, SLC2A4, PCNA, GPRC6A, GNL3, OGG1, INS, GREB1, VPS13C, DUSP6, SPPL3, SLC25A1, TDRD3, PSRC1, TM4SF5, SOD1, CAT, HSPA5, IL4, THADA, MAEA, PRRC2A, SSBP3, SKOR2, MYD88, PHLPP2, ALB, NR1I2, SYCP2L, CDH13, AP1G1, GSK3B, GRB10, EHHADH, HBA1, SLAMF1, APOC1, COL1A1, PPARG, ACHE, IL2, STAT1, MYH15, PNPLA3, AP3S2, ACADS, GSTM2, DAAM2, GCLC, MYH9, OPN5, S100A6, ADAMTS3, SLC12A1, NEGR1, BAX, DNM3, ABCG2, SGCG, LOXL2, OLAH, FARP1, PDGFB, UST, RSPO3, APOC4, GPC5, CAMTA1, RBMS1, ZMAT4, RBM6, NR1H4, GLDN, ANKRD28, CHST11, SEPTIN14, CNTNAP2, GTF2H1, AMN1, AGTR1, GSTP1, IL1B, NGDN, RXRG, MLXIPL, ATP2A3, ANXA3, MKI67, MSMO1, DPEP2, IL18, PPARD, TP53INP1, UGT1A10, IFNG, PTPRG, HKDC1, PTPN1, BACE2, IST1, UAP1, PRC1, TIMP1, NR3C1, SPP1, CD40, ST6GALNAC2, STAT3, LRRC8C, RNF111, PDE3A, GLO1, SLC30A8
